Source: Rummagene, which extracts columns of genes from supplementary tables. Genes are given as human symbols even where the study used another organism, and not in the table's order.

Genes (202): ABL1, ABRAXAS1, AGTR2, AKT1, AKT2, AKT3, ALK, APC, AR, ARAF, ARID1A, ARID2, ASXL1, ATM, ATR, ATRX, AXIN2, BACH1, BAP1, BARD1, BCL2L1, BLM, BRAF, BRCA1, BRCA2, BRD4, BRIP1, CCNB1, CCND1, CCND2, CCND3, CCNE1, CD79A, CD79B, CDH1, CDK12, CDK4, CDK6, CDK9, CDKN2A, CHEK1, CHEK2, CTNNB1, CUL4A, DDR2, EGFR, EML4, EMSY, EP300, ERAS, ERBB2, ERBB3, ERBB4, ERCC1, ERCC2, ERG, ESR1, EZH2, FAAP24, FANCA, FANCB, FANCC, FANCD2, FANCE, FANCF, FANCG, FANCI, FANCL, FANCM, FBXW7, FGF1, FGF10, FGF12, FGF14, FGF19, FGF2, FGF23, FGF3, FGF4, FGF5, FGF6, FGF7, FGF8, FGF9, FGFR1, FGFR2, FGFR3, FGFR4, FLT3, GATA3, GNA11, GNAQ, GNAS, HGF, HRAS, IDH1, IDH2, IGF1R, IL6, IRAK4, JAK1, JAK2, JAK3, KDM5C, KDM6A, KDR, KEAP1, KIT, KRAS, MAP2K1, MAP2K2, MAP2K4, MAP3K1, MAP3K13, MAP3K8, MAPK1, MAPK3, MCL1, MCPH1, MDM2, MECOM, MED12, MET, MLH1, MRE11, MSH2, MSH3, MSH6, MTOR, MUTYH, MYC, MYCN, MYD88, MYT1, NBN, NF1, NF2, NFE2L2, NFE2L3, NPM1, NRAS, NSD1, PAK1, PALB2, PARP1, PARP2, PARP3, PARP4, PBRM1, PDGFRA, PIK3C2B, PIK3C2G, PIK3C3, PIK3CA, PIK3CB, PIK3CD, PIK3CG, PIK3R1, PIK3R2, PIM1, PIM2, PIM3, PMS1, PMS2, POLE, PPP2R1A, PPP2R2A, PRKDC, PTEN, RAD50, RAD51, RAD51C, RAD51D, RAD52, RAD54L, RAF1, RB1, RET, ROS1, RPA1, RPTOR, RUNX1, SMARCA4, SMARCB1, SOS1, SOX2, SPOP, STK11, TERT, TET2, TGFBR2, TIPARP, TMPRSS2, TP53, TP53BP1, TSC1, TSC2, VHL, WEE1, XRCC1, XRCC2, XRCC3
Column: supp_gkw227_nar-03544-met-k-2015-File003.xls-Suppl_Table_3-Gene
Caption: SUPPLEMENTARY DATA

Paper: PMC4914105
